Paper: PMC12522290 (part 3 of 3)
Source: Rummagene, which extracts columns of genes from supplementary tables. Genes are given as human symbols even where the study used another organism, and not in the table's order.

Column: 12916_2025_4392_MOESM6_ESM.xls-Comparison_3B-Unnamed_0
Genes (2017): DRAM1 CHCHD10 WDR45B S100A10 FLNB TOP1 CEBPD TXNL1 DSG2 PTGFRN ESPN NFKBIA EIF3A ALDH3A1 MAP3K2 FRMD4A FDPS HES1 LYZ PTEN TUBB4B HSP90AB1 TNFAIP2 PLAGL1 MAN1A2 TSC22D1 DAD1 ZNF644 SRRM1 SIKE1 HLA-DPA1 GLUD1 BRD3 NASP RGS1 A2M EIF4G2 PPDPF UFC1 PKM HSPE1 ABHD5 SNRPG EVL RANBP17 DDX18 SNRPA1 LIMS1 PPP2R5A CAPNS1 SLK APEX1 CCND1 KLHL42 DHX36 ATP2B1 ZNF22 PRP4K SETX PITX1 SERBP1 PSMB8 CAMKK2 PURB DRAM2 PRPF38B ISCU PNISR KMT2B MRPS2 HLA-B PSMB6 SLC12A7 NFE2L3 TIMP1 DRC9 MAGOHB RAB4A SRP14 MBOAT2 UBXN4 RRP15 MRPL57 PLEKHA5 LAMA3 PLD3 PRDX1 KDELR1 TRIP13 HSPB1 UACA NSFL1C REX1BD RIPK2 WWP1 ATF4 COL17A1 SPARC NXN CDKN1A CIP2A SLTM PDCD10 CEP350 FAF1 S100A9 MAD2L1 LSG1 KLHL24 TRIB1 RAMP1 ATRX PAXX PARP14 LARP4 CCDC59 BLVRA PIK3CB DFFA SH3GLB2 DYNLT2B NTS FBXO45 RYR1 ATP5F1A HERPUD1 PPP1CA LY6K ANKH XRN1 CELF1 PSMB9 HSPA1A COX5A CENPM ZNF385A ATP5MG S100A2 OAZ1 TMEM238 CTSB REL RBM4 ARID2 ABCA13 MZT2B PTPRC GPATCH2 ALKBH2 SMIM26 CD46 ITM2B ELP2 PSMD4 LAMB3 C12orf57 IL6ST SLC35A3 DGKA SF3A3 TMSB10 SOS1 PLEKHA1 RPS20 COL27A1 PRDM2 HNRNPH1 OTULIN PCMTD1 ANK3 ACTN4 CEL MIMS2 COX7A2 DDX5 FNBP4 TRIM33 MRPL41 SUDS3 NCBP3 PAFAH1B3 TAP1 SF3B6 NCOA7 THOC2 CERS6 ALYREF RPS4Y1 MT-ND1 NUSAP1 CBR3 SLC6A8 IKBKE NRP2 MGP ERP29 NDUFS4 RSRP1 ARID5B GPR183 DBI DERL2 UBE2C IER3IP1 TMPO CCDC50 JAK1 VPS37B GNPTAB TOPBP1 HAX1 RPL41 NDUFC2 OPTN CCL5 PATJ CALM2 PIGX ATP5PF CTDSP2 OSR2 DSG3 INO80D EAPP CKS1B RABL6 CBX6 ARL5B EIF4B NF1 PDLIM3 NFKBID GRB7 DNTTIP2 FOXP1 PWP1 ACTG1 CHMP4A FSAF1 SYCP2 SDCBP KRT24 CARHSP1 BBX NDUFS2 CLDN4 HSPA4L RIGI CDC42EP1 SP100 H3-3A OSBPL1A DAZAP1 A2ML1 DTL HNRNPUL1 SARAF PARP1 CD69 SMIM19 UGCG TMEM18 BLOC1S1 FOSB NOL7 ENOSF1 CIRBP IDS MFHAS1 KTN1 GTF2I RPL17 EHMT1 ARHGAP5 SAMD1 NDUFB3 MYL12B TXN CDK13 LARP7 H2AZ2 EDARADD SMG7 IRX2 BARD1 SMAP1 WBP4 VMP1 MKI67 STRAP CMTM6 CREBBP HES6 UPF2 PHF20 RND3 MRPL43 PBRM1 ATF1 SCD5 SH3BGRL3 ZNF292 RSL1D1 BTG2 TMC6 ATP5MC2 SNX17 MKRN1 DNM1L AKIRIN1 CASZ1 LAD1 RSL24D1 COX5B LAMC2 RPLP0 LRRC42 RELA IGSF9 IFI27 FAM177A1 RPS2 CNIH4 TMEM11 YES1 SOD1 SF3B1 LCN2 DSP HEBP2 SUCLG1 VWF SRGN RAB27B SEC24D PSMD7 MCL1 UBL5 ASH1L NDUFS8 TOP2A EIF2AK2 CYBA PCBP1 SEC11C KRTCAP3 PEBP1 ITSN2 RNMT CHD4 ZNF638 RPL5 UBA6 KRT14 GRN IGF1R IK CDKN2B ADM AK3 RORB MT-ATP6 OXR1 ANKRD11 PPP1R2 BRI3BP RPL7L1 PPP2R2A LITAF CRIP1 NINJ1 RNF207 AKAP9 LGALSL CXCL16 SELENOM PTMA TCERG1 MIB1 SSBP4 UPF3B TRIR WNK2 ANKRD22 RAB10 PPP4R1 RBM26 ACTR2 RAD51AP1 IRF6 OSTF1 HELLS NEDD8 NCOR1 HMGB1 CERT1 RBCK1 LRP1 UQCRQ ACBD6 EPAS1 COMMD6 MBD4 FAM43A ATF6 RO60 CTSD ATXN7L3B NOTCH1 VCL CST3 SCPEP1 OAS3 GPNMB AIM2 PHF20L1 TBCB CLK1 AGO3 PPHLN1 UBE2T CXCL17 USP1 KANSL1 MDM4 UCP2 ILF3 PELI1 LGALS3 ANKRD33B KHSRP PRRC2B KLF10 IGSF3 MLEC CTTNBP2NL PSAP SCAF11 PIH1D1 SRSF11 MED8 GJB3 HSPA9 MYO6 CEBPA SSBP3 TPM1 PSMB7 COX7B SORL1 VIM SERF2 RPL36AL CFLAR LSM3 CEBPZ KRT19 VPS35 MPHOSPH10 TMPRSS11B RYBP CDKN1C GNG11 PSMG2 CHTOP TRIAP1 GNAI3 ARHGAP26 METAP2 NDUFS6 BLVRB SYNGR2 SDHC C1orf35 AMD1 WDR26 KIF20B ID3 KIF5B VEZF1 IER5L LY6E ARAP2 TRIM56 DDX24 KRAS KREMEN1 CD74 DDB2 RTF1 FBXO32 H2AZ1 HLA-DQA2 AIDA RPL34 DOCK7 HNRNPA1 HNRNPA2B1 STAG2 YME1L1 CDC20 CNFN LAP3 KRT10 GLOD4 HCAR2 ABCC5 PPP2R5E HIVEP3 TPT1 ATP5F1D LTB SLC35E3 NAPG ZNF75A RNF19A CD81 FBXO2 LAMTOR4 MIDN USP33 MYSM1 MELTF TACC2 KPNB1 DUSP10 RPS27 LEMD1 LARP1 SUPT5H RIF1 FAS PPIA AHCYL1 DPY30 ZNF274 IL7R USP15 ZNF33A RAB3IP RBBP8 HNRNPH3 MRPL42 GSN MUC4 ZFP36L1 TYW3 EMP1 COXFA4 DCTN3 NR4A1 C1R NHP2 AFF4 MED30 MTF2 TSC1 RHOC KMT2E ITGB1BP1 AGPAT5 SSNA1 XAF1 COXFA4L2 ECHS1 ECT2 CIB1 HMGN1 ZNF37A HSPB8 ARID4A PDCD5 DUSP5 SPINT2 CRLS1 HLA-A FAM107B ARK2N CFL1 TPPP3 TOB1 COL22A1 RAB21 RAB2A ZNF148 EIF4EBP1 OSBPL8 TRNP1 DNAJC9 LPGAT1 CCT6A EHF NSUN6 HDGF THRAP3 RPAP2 HGSNAT ANTKMT RLF APOE CAMSAP1 LAMTOR2 PXMP2 SERTAD2 PPCS GRAMD2B SKP1 CLEC2B RNF168 GON4L KIF2A SLC25A25 WFDC2 ANP32A EZR GOLGB1 ARHGEF28 CELSR2 RBX1 FST TCEA1 MGMT LPP MAFB RBBP6 CDKN2C ANP32E MT-ATP8 MAPKAPK5 ATP5MJ PPTC7 RPL10A NFKBIZ IRF9 KMT5B CTDNEP1 KRT6A NDUFA11 ELOB KLF4 PPP1R12A MPZL1 SLPI LMNB1 IFIT3 PNKD GNL2 SQLE CDK4 PABPC1 GMPS RAB11A C9orf78 WIPF2 CXCL10 CREBRF DTX3L TGOLN2 BIK MAST4 PPP1CB PRPF40A PSMB4 PPFIBP1 BRIX1 KDM2A GTPBP4 AHNAK2 TMEM70 CHML ATP1B1 SH2D4A DDX3Y RESF1 ITGB3BP LTBR ING2 MT-CO2 TM2D1 BCL2L11 KRR1 BTG1 NUPR1 SMG1 FOXO3 COX7A2L ITGA2 PCBD1 SLC20A1 IBA57 SPCS1 ARRDC2 BCAS4 PPP1R12B UBE2D3 SBNO1 TCF7L2 NAA50 QTRT2 GNAS YWHAZ PUF60 TINCR RTCB CNOT4 SLC2A1 MAP2K2 GPI GHITM RERE NPTN CRK PER3 KRT17 IMPA2 H4C3 WDR47 LLPH UBD CLINT1 FUS RABGGTB EIF1AX UPF3A RAD23B NEK2 RPS19BP1 PHF3 BTNL9 REST STK17A SUPT16H RPN2 POLR2A ZFP36 BTF3L4 WARS1 TPM3 MCM3 RAB11FIP1 ALDH1A1 CCNL1 IPO9 NEDD9 TPX2 N4BP2L2 CTSV LY6D ZC3H12A DNAJC7 FBXO21 RAD23A EML2 TNFRSF12A ZBTB20 SENP6 CDK1 CDC42EP4 BSG HSBP1L1 CSKMT USP22 ANKLE2 LRRFIP1 EGFR MTX1 VCAM1 SERPINB2 FOXQ1 DYNC1H1 PLAC8 B3GNT5 CXCL3 IL23A DENND2C RSF1 ACTR3 M6PR DDX6 RAB3GAP2 ARID1B PTBP3 TOX4 SUCO MPHOSPH8 CASP8AP2 NUDC CIMAP1B TUBA1A KMT2A TUT4 OGFRL1 SAC3D1 BUD31 TENM2 AP2S1 ZNF511 ERCC1 TTC19 PML RPS26 HNRNPAB ABI2 NENF RB1CC1 PLEKHF2 HLA-DRA POLR2L CD24 PTGES EGR3 MUC15 ODR4 FAM120AOS TRAF3 FOXK1 TMEM41A ELK4 RPS10 STARD10 TMEM14A ALKBH7 CAMLG ATP6V1F VPS4B FAM111B AKR1A1 NOP10 PPM1G AFG3L2 XPO1 KLF6 S100A6 LUC7L3 CYP2S1 BST2 ERLEC1 EIF5B ATP2C1 CHRAC1 ARL1 ACBD3 FOXN3 SMAD2 TPR SNX3 TSPAN1 PTPRF ARL3 TMEM45A PNKP KAT6B VAMP2 ARL6IP1 IRF1 SPPL3 TRMT112 HLA-DQB1 CCAR1 RPS11 EGR1 FDCSP KRT5 JUND TMEM87A SSB ZBED11 ZC3H15 NT5C BIRC5 FERMT1 SOX4 KLF2 DAZAP2 UXT YEATS4 TSNAX BAX CFAP97 NUCLEOLIN ALDH2 RHOB CHMP2A RSBN1L LGALS3BP ERGIC2 B2M CSNK2A1 TNFRSF10B PPA1 BDP1 PRKDC PRDX3 PPFIA1 SH3YL1 FABP6 KMT5A MPC2 RNF130 MED13L IRF2BP2 NDUFB11 PPIG FAM133B TERF1 ADD3 STING1 ITGA3 SOX6 SNCG RPS14 PLAU ZBTB43 SMCHD1 DSTYK BICD2 ATP6V0B IGFBP2 IRF2 NPB TTF2 ICE1 PGK1 LMO4 PDS5B HLA-DRB5 TNRC6A BANF1 SERPINB5 SRSF10 SNW1 C6orf141 RBM33 YWHAH RPL30 RPS8 PTN PPP4R3A SETD5 PDE4DIP VGLL4 UBALD2 ZNF414 ETV6 FGD6 LRPPRC SNRPB2 DOC2B HCAR3 ITGAV RAD9A EIF3E LYLDT1 SURF6 ATRAID CISD1 RBM25 SPIDR DNMT1 HLA-DRB1 ELF3 SMARCD1 NT5DC1 TUBGCP2 PMAIP1 RPL26 PSIP1 RNF144B LEPROT DEGS1 CNN3 NACA C3orf52 RAP2B ISG15 POP5 RBBP7 FNDC3B RBFA FAM162A PPP1R10 DUSP2 LEPROTL1 HMGB3 TRADD CSRP2 SDR16C5 TYMS ADIPOR2 NTRK2 ID1 CLDN1 UBE2Z XRN2 AACS SETD2 ARL6IP5 RRBP1 ADAR PAFAH1B1 PHGDH BCAS2 CSRP1 CDKN2AIP TTC3 TACC1 TFAP2A ERO1B TCIM ARK2C CCNT1 MT-ND6 PPP1CC CACUL1 ADSS2 NRIP1 HSPA5 FOS TIPARP PLAUR IFIH1 SIAH2 ESF1 DEK LSM14A SPRR2D EEA1 BLNK GLUL IL1B HOPX CLTB RPS15A ZCCHC8 BRD2 AEBP2 USP14 UBA2 RNF19B UBE2V2 TIPRL ARGLU1 FH SMARCA5 TM7SF3 IGFBP7 CXCL8 BCL7A GPBP1 MAP3K20 ADRB2 ITGA6 SERPINF1 KDM5A RAD21 SF1 TUBA1B PBX1 HP1BP3 EFHD2 RPS24 GBP6 SFXN1 TOMM7 RMP64 EMP3 CHD1 VDAC3 BROX EPC1 MIS18BP1 CCT3 MDK RRAD FAM120A MACF1 RBP1 CSTB S100A11 RAC3 NUP62 P4HB NRARP FMR1 UBE2G1 ASB8 MRPS5 DST KDM6B SERTAD1 MYL12A MORC3 HSPA6 PKN2 TMPRSS11D ATP5PD CEACAM5 ATP5F1E MSH6 CAPS ARID4B SUMO2 POGLUT1 LCOR UQCRH CTSZ SELENOF LAMTOR5 CEBPB ZBTB35 ZFP36L2 STK3 USP8 SLC5A3 DEFB1 UBXN7 ATXN2 WDR43 TNFAIP8 SOCS3 ZNF750 ANKRD12 MAFF ECI1 DDX1 SLC9A9 AFDN OAT PSMA5 FGFBP1 RELB MARCKSL1 CCDC91 PTPRA PPP1R14B DNAJC21 CAVIN1 RPL10 DDX46 CTCF MAPKAPK2 PER1 COPB1 AFTPH NAV2 EMC10 TIAL1 CARS1 DSC2 PDHA1 VPS26A NPPC BCLAF1 C1S ZNF451 MT-ND2 KITLG ANKRD36C MYL6B MRPL3 RNF13 TNS4 ASPH FGFR1OP2 PA2G4 RRM2 CYC1 TLE5 ODC1 FXR1 HIPK1 LRIF1 ERC1 WWTR1 NIBAN2 SGK3 LMAN1 CALML3 TLE4 RORA PPP4R3B VPS29 SP1 ABCF1 CYTH2 SOCS1 TLCD1 CREG1 RGS12 HNRNPL UBB NFATC2IP TOPORS CXCR4 TRIM47 SEC61B RSRC1 CYB5A MT-CO3 DAPL1 AP2M1 CCDC25 RAB7A CDKN1B KIAA1217 FOXE1 ZKSCAN1 TP53BP2 ACOT11 CD55 RNF167 TRIM38 NDE1 ROCK2 PGF CREM ENO1 MAP4 SLBP TSC22D3 CEP192 JUP MRPL21 DAP3 CLSPN SF3B4 NDUFB5 RNF213 NOLC1 G3BP1 DDX3X SFPQ SPATS2L KRT15 CALR RPAIN CYCS BCAP31 IGF2BP3 COMT HADHA CENPC SPOP TATDN1 ERICH1 RHOA IGFBP3 TJP1 NSMCE2 IFNGR2 SEC61G LMNA U2SURP SELENOK DMKN PSME4 RECQL OLFM1 TAF7 HADHB HSP90AA1 RAB14 BAZ1A GPATCH8 MCUR1 RNPS1 TKT NAP1L4 TTF1 FOSL1 EIF3D GLRX3 RARG RICTOR DUSP1 EIF4A1 APH1A KRT13 TAF1D LBH SEC31A CNOT2 COX6B1 THOC1 ATP2B4 EPRS1 MBNL1 PDIA3 DICER1 DDX21 PLK3 ATP6V1G1 DCTN2 TFDP2 ARFGEF1 PIM3 DDRGK1 CHURC1 NUDT8 PMF1 ATP6V0E1 ARIH1 ACAP2 EFNA1 RPS4X JAG1 SUGT1 PDLIM1 TGIF1 GBP2 KIDINS220 MTDH NFIA PDCD7 AQP3 PTP4A2 RPLP1 ID2 MYG1 ATL2 PUM2 TRIM22 BCL3 APPL1 TFAM IVNS1ABP IQGAP1 DNAJC2 CDC5L TUSC3 CCDC34 AHCTF1 NSL1 NAA38 CD83 CCDC14 USP18 FSCN1 RASSF5 PLVAP GTF2B IL1RN CCT2 IFI6 GAS1 EDN2 BTG3 JCHAIN TMEM14B PRSS27 FLNA SREK1 RNF43 SRPK2 MRPL9 TBL1XR1 LDLR ENG PHLDA3 ARF1 SPEN PAWR ANXA7 STAU1 CHCHD2 RPS7 MT-CO1 SRD5A1 CD59 NDUFV1 HLA-DMA TMC8 HIVEP1 RBMX ZRANB2 ATF3 CCN4 LIMA1 VPS28 ZNF721 PAIP2 ROBO1 TUBB2B NDUFC1 CAP1 SMC3 CCL20 FRAT2 CROT CIAO2B CCNE2 PPIF FRMD6 HSP90B1 LYRM2 MGST3 KLF13 UQCR10 SPINK5 LGALS8 SRP9 EGLN3 UBR5 WDR83OS WAC ACADVL SFSWAP ACTB DLG1 SLCO3A1 S100A16 RFC1 CYB5R1 ZBTB10 TPGS2 REEP4 NAP1L1 ZBTB7A KDSR ARL4C SLC25A37 C1orf52 TALDO1 TMED2 NSD3 EPS15 KLF3 KHDRBS1 CENPF ICAM1 MSMB IRS2 PTRHD1 MTPN RHOV SYNCRIP MCM7 RILPL2 ATF5 SIVA1 SERPINB1 BRD4 KREMEN2 NRBP1 UQCR11 RBPJ CUX1 INTS10 MIA3 HMGXB4 CHCHD6 EBNA1BP2 BUB3 LGALS1 RPL27A SOD2 NOP56 CWC25 IFI27L2 PRELID1 PFKFB3 TMEM203 SH3BP2 SF3B5 NAMPT PLPP3 STAR TNIP2 TRAPPC3 GGNBP2 MCM5 RPL7 HS3ST6 PLSCR1 S100A8 HSPA8 CEBPG PLXNA1 MCPH1 COQ4 DESI2 IFI44L SLC4A1AP DDX39B POLR1F MTRFR COX14 GTF2E2 TAOK1 NKTR STAT1 BBC3 MYL6 WEE1 CHCHD7 PAQR4 C2CD4B FNBP1 ILF2 PWWP2A IFT57 DKC1 WTAP NOP58 BUD23 PCM1 PRRG4 SINHCAF PIAS2 KRTCAP2 LTF TMA7 ZFAND2A ZNF326 MYO1C COX17 CALD1 TMEM106C NDUFA9 HNRNPA0 ECHDC2 SF3B2 PTPN12 JTB ENAH WASF2 KLC3 EML4 DDX27 BAZ1B TULP3 SMC2 TOMM20 ZFR CHPT1 SMC5 SMARCA2 PSME2 RBM47 COA1 USE1 MYCBP2 NBEAL1 TCF25 TRIM8 DARS1 KCNK1 NUF2 NMT1 SRSF7 ARLN S100A4 YY1 MARK2 PARD6G RALBP1 ERRFI1 PDCD4 SRPK1 SLC60A1 PSMD8 VEGFA RPL22 SPAG9 COX7C PHIP SMAD5 FAM53C TMEM258 SPATS2 PURA LIG1 BNIP3 BRD9 CP MRPS35 CDV3 ANXA2 NFIB QKI MRPS26 NDUFB2 IL15 GLTP COPE RNF115 NPEPPS NUB1 BCL2 RMI2 SLC16A1 GOLGA4 TSPAN14 CBX5 MXI1 UGDH SLC38A1 CHI3L1 IFITM3 NARF SERP1 NEBL TACSTD2 POLR1D SVIL CDC25B PODXL2 RGS10 KAT6A YPEL5 WDFY1 HEXIM1 MCM4 STK4 BPTF ATP5PO MAP3K13 NUFIP2 SMARCA4 NDUFB7 SLC39A1 ING1 NRDC CAND1 CITED4 GNG12 TMSB4X CTNNB1 SMAD1 LYPD3 ORAI1 ANAPC5 WBP11 NFE2L1 NECTIN4 USP34 CDCA7 XIAP RPA1 PUS7L GGT6 CLDN10 ESCO1 DENR ATG101 UHMK1 CCDC186 IL27RA ISG20 ATP13A3 PNRC1 ITPA WSB1 RPS6KB2 PTPN2 PLP2 KRT7 ATAD2 FUBP1 ASS1 MTSS1 IDH2 TLN1 PLD1 FBL TP63 PAXBP1 TRAPPC1 DEPP1 RAP1B PARL SDC4 MDM2 SNX6 PRPF38A CD99 PRXL2A ERH TSTD1 KMT2C LRRFIP2 LTAP1 IARS2 CKAP4 ASPM SAT1 SQSTM1 PYCARD IDH3B NUMB NEDD4L PSMD11 PSMD1 CXADR UBE3A TNRC6B MAP3K8 ENSA SS18 AGPAT2 FAM204A AREG CD44 ATP5MF PTK2 GSTO1 PTGS2 NDUFB8 KHDC4 HNRNPR TNNT3 MX1 IFT25 FRMD4B MAGI3 ISYNA1 F11R HOOK2 TECR ATP5MC1 CHD3 SUZ12 GGH PDIA6 HLA-DQA1 SMC1A SNU13 RAB6A SLFN13 HNRNPU TM4SF1 CSTA ATF7IP ZNF24 MRPL54 NEMF RYK BNIP3L ATP5MC3 PSD3 CCDC107 RPL35 TPM4 HELZ CHD6 WDR74 XRCC5 ADIRF ADI1 EMP2 SSX2IP DTD1 SLC39A6 UBXN2A BAD PAK2 CEP135 SOX9 TPD52 LBR NOC3L RBIS RBP7 TROAP HBEGF TRIM16 PRNP TMEM14C MYNN CDK2AP2 SPRR3 TM9SF3 PDLIM4 GJB5 RHCG FNTA EPCAM CLTA IL1R2 EZH2 GADD45B NDUFB4 RALA CCSER2 PLAAT4 FZD6 SMNDC1 JMJD1C GRB2 TNC YIPF4 SEM1 INPP1 STXBP3 GATAD1 ZCRB1 EMC2 OGA GBP4 ATAD1 BAIAP2 RANGAP1 TRIM44 MIER1 INTS6 CHD2 MALL NDRG2 TNFRSF18 PRRC2C EMC6 MRPL55 STAG1 CNOT7 IRAG2 VEZT OVOL1 AAK1 ATN1 S100P PHF14 DSC3 TMPRSS11E ZNF267 CLDND1 SH3BP5 RIOK3 SAMD9 TNFAIP3 FABP5 PER2 DCAF6 PTPN14 TGS1 ATP5F1C KPNA4 CTHRC1 BPGM TMTC3 CXCL2 MYC GLS APOBEC3A TGFBI IGF2BP2 CBR1 NFIC CFAP251 RSRC2 USP16 SPRR2A SLFN5 BIRC3 CENPW MBP CXXC5 ANKRD29 CLU PPP1R15A MEAF6 RPL6 DPYSL2 CLIP1 CEP63 BCL11A BAG1 PARP9 ECM1 RBM17 EPPK1 SGK1 MIB2 GUK1 FTH1 IER2 SMARCC2 MRFAP1 GSTP1 SDC1 STRN COPS3 EP400 NFYB RPL3 C1orf56 TNF RPL14 USP31 BLOC1S2 RAC1 TAF15 HIGD2A NR4A2 HLTF ROMO1 SYT8 HLA-DPB1 POLR2K SH3PXD2A ROCK1 NUCKS1 LRCH3 R3HDM2 TOB2 FBXW7 FOSL2 SSR2 LRIG3 ZC3H13 GEM ATP5ME MBD2 TTC39C BIRC6 PKP1 UQCRB TXNL4A APOL6 CLGN DYNLL1 URI1 TBCA UBAC1 IRF3 MRPS18C NARS1 PRSS22 ENO2 CYP1B1 TMEM134 NMI CORO1C POLE3 PLEK2 EPN2 SUSD4 AGO2 PRPF8 HSPA2 SMARCB1 BAZ2A HSPA1B BOD1L1 HSPG2 C19orf53 UBE2I MYADM YTHDC1 CAMTA1 DNAJC15 APOL1 METRN PHB2 NIPSNAP2 GSPT1 PRRX1 TBC1D15 SUMO1 RPS9 MAT2A RWDD1 DAAM1 SMAD4 SP3 JUN MAF CYRIB SLC25A4 NFKB2 CDK12 HLA-F NBN CDKN2A TMBIM6 CCNB2 FEZ2 ADK OLA1 SLC25A36 POGZ NSA2 PLPP2 TUBB2A CDC40 SREK1IP1 LRRC8A ELF2 PABPC4 RPL23 TRAF2 C1QBP CCL21 TRIM28 GBP1 OASL RNF187 BMAL2 MLF1 MED4 PSMB3 CEACAM6 MGST1 BRWD1 SMARCC1 ELF1 KRT6B TYMP AVPI1 NSRP1 DHX29 LRRC58 ADAM17 JUNB IFRD1 NIFK ANAPC16 ITPKC

Column: 12916_2025_4392_MOESM16_ESM.xls-Wilcoxon_values-gene
Genes (35): RPS2 RPL35A JAK1 TAP1 IFIT3 MX2 TAP2 EIF4A1 VEGFA PPP1CC PPP1R15A EIF4EBP1 BAK1 MX1 EIF2S1 PPP1CA PSMB9 TP53 STAT1 PCBP1 EIF4G1 FAS STAT2 HIF1A RPL23 PSMB8 RPS15 BAX PCBP2 EIF2AK2 EIF4E JAK2 ISG15 PDCD4 PPP1CB

Column: 12916_2025_4392_MOESM17_ESM.xls-IFN_inducible_directionality-Gene_Name
Genes (12): MX2 MX1 ISG15 JAK1 IFIT3 PSMB9 JAK2 TAP2 TAP1 STAT1 STAT2 PSMB8
